Paper: PMC7498712
Source: Rummagene, which extracts columns of genes from supplementary tables. Genes are given as human symbols even where the study used another organism, and not in the table's order.

Column: Data_Sheet_1.docx-11-Gene_Symbol
Caption: D and Y breed, respectively. The alignment and variant calling statistics are presented in **Supplementary Tables S1**  Click here for additional data file
Genes (61): ACVR1B ACVRL1 AFAP1L1 ARVCF ATG101 BHLHE23 C1orf174 C22orf39 CASP8AP2 CCDC188 CCDC9 CEP104 CNBP COMT COPG1 DFFB DGCR8 DIDO1 ESS2 FBL FCGBP GGT5 GID8 GJA10 GP9 GRPEL2 GSC2 HIRA HMCES IL17B INAFM1 LINGO1 LRRC47 LRRC75B MED15 MORC2 MORN1 MRPL40 NR4A1 PCYOX1L PEX10 PSMC4 PTPRN2 RAB43 RANBP1 RER1 SAE1 SELENOM SLC17A9 SLC25A1 SMTN SNRPA1 SUSD2 TAMALIN TANGO2 TCFL5 TRMT2A TSSK2 TXNRD2 UFD1 ZDHHC8
